Paper: PMC7021771 (part 1 of 4)
Gene lists read by software from the paper's tables and supplementary files (Rummagene). Names were converted to human gene symbols, whatever the organism studied; row order is not kept.

Column: 41467_2020_14684_MOESM7_ESM.xlsx-CASZ1_ChIPseq_in_SMS-CTR_DMSO-Nearest_Ensembl
Caption: mechanisms by which CASZ1 regulates gene transcription to influence cell-fate we performed ChIP-seq. Remarkably, 5**4**  Supplementary Data 4
Genes (29): FADD FOXP2 KREMEN1 CDKN2AIP SOX6 TMEM244 GRAP SYBU UBR3 INSYN2A ST3GAL4 GALM NRXN1 POLR2M TMEM178A AP2A2 MOXD1 WDR45B CWH43 HIVEP2 CDC27 HACE1 RASGEF1B ANKRD30BL THOC2 EPB41L2 STAP2 EAPP SBNO2

Column: 41467_2020_14684_MOESM7_ESM.xlsx-CASZ1_ChIPseq_in_SMS-CTR_DMSO-Gene_Name
Caption: mechanisms by which CASZ1 regulates gene transcription to influence cell-fate we performed ChIP-seq. Remarkably, 5**4**  Supplementary Data 4
Genes (28): HACE1 CDC27 TMEM244 ANKRD30BL NRXN1 FOXP2 MOXD1 EPB41L2 RASGEF1B POLR2M THOC2 UBR3 EAPP HIVEP2 SBNO2 CWH43 TMEM178A ST3GAL4 INSYN2A KREMEN1 SYBU GALM STAP2 FADD AP2A2 WDR45B CDKN2AIP GRAP

Column: 41467_2020_14684_MOESM7_ESM.xlsx-CASZ1_ChIPseq_in_SMS-CTR_MEKi-Nearest_Ensembl
Caption: mechanisms by which CASZ1 regulates gene transcription to influence cell-fate we performed ChIP-seq. Remarkably, 5**4**  Supplementary Data 4
Genes (1901): GJD4 TMTC2 SBSPON ARHGAP42 CHST15 SMYD2 EDN3 BBS9 DLD GALNT14 NPS POMZP3 CHRNA1 DCLK2 AXIN2 GLCCI1 PRELID3A BICRAL CDY2A ELF1 UXS1 ZNF668 KANSL1L FOXA1 MED30 MAPKAP1 RYR2 CLEC14A FAM180A ADAMTSL1 SLC35A3 OLFM4 CHD7 SAMD3 CCDC81 C1orf116 FIGN PDLIM3 DOK5 IFT52 PTCHD1 SH3GLB1 MYBPC1 FREM2 ADAM23 ZAR1L KANK1 GCOM1 ZBTB14 CENPF TAGLN3 GCK PGBD2 TANC1 BHMT SEMA5B NR1I2 AICDA HS6ST2 RBMS3 RERGL SYNE1 RALA RBM24 PGPEP1L GNAS STC1 CDK17 DCN CYP19A1 MRPS30 SNRPB2 PLCB4 RAVER2 ABRA PCSK1 LBR CLASP2 CLDN23 SNRPN FGD4 CFAP20DC GRIA4 GOLGA8K NRN1 ARHGEF3 ITSN2 SKOR1 TMEM74 DAAM1 HCN1 OPN4 MRPS28 LRIG1 LGI2 BTBD19 DOCK8 NPNT PTGFRN LYPLAL1 ATP1B1 ZNG1A NBPF20 MYRFL CDKAL1 TDRD1 MYLK2 GDAP2 ADAMTS9 RAB18 EHBP1 ZBTB18 FAM185A ITPR2 OR6M1 TGFBR2 RUVBL1 RBMS1 MTRF1 TAFA4 TMEM17 MYOF HERC6 CDA GADL1 CD2 CTNND1 LNPK PIAS1 ICE2 MACIR FBP1 XRRA1 DMAC1 TMEM131L SLC4A7 CAVIN2 RAB22A PCDH8 C2CD3 INSM1 RAMP1 LHFPL2 ELMO1 CPLANE2 KNL1 NBPF10 CPA1 GPR156 TNFAIP8 DAGLA TRIB2 LAMB1 PGBD5 TDRP FHOD3 ATP2A2 LRRIQ3 MAP10 TSHZ3 DTNBP1 RAP2B KLF2 TMEM163 FTCDNL1 GALK2 NR3C1 GAP43 LHX2 COMMD1 CYTIP NARS2 ALPK3 ITGA2 TMEM244 LDLRAD3 NXPH2 KIAA1549 TRIM32 RXFP2 BEST3 FSHR FRMD4A DEK ADGRL4 SCG2 FOXC1 QTMAN FAM174B ANK2 FAT1 LRCH1 NCAM1 ITPR1 REV1 SH3RF2 TTLL11 NUFIP1 ATP9B CDCA7L TRIM43 NFASC SIX2 AKR1B1 COLGALT1 MYNN AGR2 NAALADL2 RNF148 LCLAT1 CCT8L2 C1orf105 TMEM260 SCARB1 STMND1 PBX3 TMEM170B CCDC34 CCN2 NPR3 MAT2A TIMP3 IPO8 PCSK5 SNX29 FOXP2 CA1 KLF5 YWHAQ NEUROG1 ARPP21 ZNF716 BNIP3L SCCPDH RUNX2 SMIM43 VWA8 NTM MYO10 CABCOCO1 IGFBP5 ATP6V1G3 COL9A1 PCSK2 ST6GALNAC3 COL24A1 DPYSL5 IFT43 S100A11 CAPZA3 GALNT17 BASP1 AGBL3 SESN3 RSU1 SPX RBM18 GPD2 SGCG POC5 PRRC1 SRGAP2 SEC24B CD226 CTNND2 PNLIPRP3 NAV1 GLI3 DCTD HIVEP2 MAN1C1 CREG2 TIPARP RRAS2 SBNO2 HSD17B12 ZNF326 TNFSF18 ECT2 PHLDB2 SYCP3 PDGFC PLPP2 RUSC2 TRIM2 SCML4 NR5A2 OPCML C9orf85 MTERF1 AVEN PAG1 MTUS1 ASAP2 EMILIN3 TCIM FBXO30 CHGB ZNF277 TNNT2 TCF21 NTN4 TYW5 GBE1 POSTN CRIPT UBE2R2 MEF2C SERINC5 KCTD12 AKAIN1 EPC2 HDAC9 PARP11 MOXD1 LRTM1 LSM11 HIVEP3 GRHL2 DEPTOR GRM1 EGF NBPF1 STAC ADGRA3 ERMAP XPNPEP1 RIN2 MTSS1 VWA3A MAK SNRNP48 IGFBP3 ITIH5 CSDE1 SVIL FAM170A SPRED2 ARHGAP24 TNC FRG2B RGS21 RORA RBM20 TAS2R46 SRGAP2B ATP5MC2 MMADHC KCNMA1 FOXD4L4 DTWD1 PTPRF ERG28 PDE1A APOLD1 SLC25A26 CGGBP1 VAMP3 MPZL1 ESRRG AKNAD1 GHR ENTPD4 ATF1 ECRG4 COL11A1 LRRD1 GGA2 KDELR2 CLINT1 MGMT SAMD9 PDE5A LAMB3 PRAG1 COL19A1 ANXA3 COQ2 TEKT3 MSC CTAGE15 POPDC2 DUSP6 NR3C2 MYH8 TUBE1 MTPN GABRA2 CD34 EDIL3 C2CD5 PIRT PACSIN2 SMARCA2 HADHB DNAH5 COLEC12 MICAL2 ADAM12 VWA3B C1orf52 ABL2 SCAI NBPF14 DCBLD2 SPHKAP SRGAP1 WDR45B FAM13C DESI2 ACVR2A AAR2 NHLRC3 KRTAP19-8 NBPF8 CEP350 NTF3 CRISP1 FLI1 KLF12 EML4 PLBD1 INPP1 FAM9C CDC50B ABHD10 NR2F2 ECHDC3 MYLK4 TNFRSF19 MYF6 ENAH MCTP1 EMP1 BAG2 GRIN3A FILIP1 DDR2 SHISA2 MAMDC2 FGL2 HACE1 CEP63 MYH3 RPUSD4 ZNF706 FGF7 ZC2HC1A FYN MLIP RASSF3 TM4SF20 CCDC192 HOXA3 ANO5 TXNDC8 AMOTL1 MED21 TMC3 ZNF536 BACH2 CDK13 ACTN2 MSRB3 PLAC8 MACROD2 PDZRN3 HUS1B KRR1 CSTF2T SEMA3E PALS2 NNMT ANO2 PDE4DIP HIF1AN MYOZ2 TMEM100 MYL4 AGTPBP1 CEMIP2 STUM DENND2B NENF ARMC3 ENOX1 UTRN KCNB1 ZBTB20 GPRIN3 SLC30A8 LRRC1 GLRB TBC1D23 CA8 RNF103-CHMP3 IMMP2L MAP3K9 B3GNT2 NMNAT3 E2F8 CD36 CD44 PCDHB14 UPP1 SYT16 SPTAN1 RPRM TRIM45 RFK KNOP1 RNF24 PDZK1 ADAMTS2 CEP112 IRF2BP2 ENDOD1 B3GALT2 AXDND1 PCTP PPARGC1B HAS2 ANKRD30BL MOGAT1 FADD NEURL1 PPM1L LYN PHF21A DARS1 MSS51 CWF19L2 GALNT15 ATXN7L1 CRTAM ASAP1 TSEN15 LYRM1 PROM1 CERKL TRPA1 CEP162 SERP2 NUPR2 PRKCE SYT1 PDE4D LYSMD4 TSPAN3 EIF2D C10orf67 CCDC91 ERCC2 SH2D4A ARHGEF28 STK33 CITED1 ANTXR2 CAND1 TSC1 FNDC5 ENPEP RHEBL1 FAM107B GORAB SPTB AGPS STIM2 ADAMTS17 ETNPPL THBS1 ABTB3 ZNF32 SLC38A1 FERMT2 RPA3 PKDCC CLDN12 CIMIP6 CREG1 PTGER2 FOXD4L1 ZDHHC2 SIPA1L1 ATP1A1 TP53BP1 ASIP DUSP26 THSD4 AKAP13 COL14A1 C11orf91 ANKFN1 DOCK10 TBC1D19 MME BTBD10 EXT1 GJA5 SOBP TRAM2 CCNG1 NRF1 PRUNE2 BMP4 COL8A1 CLCN5 ITGA9 CIMIP1 CWC22 RNF122 CALU PREP MAN2A1 EEF1AKMT1 DACT1 SLC44A1 RPS6KA2 ZFP64 FOXO3 ADAM19 MAP3K1 FER1L6 GPAM NOTCH2NLA CSMD3 IER5 RPS6KC1 MTUS2 NBAS TSPAN12 SPRY1 CSNK1G3 SOX9 C8B TANGO6 AFAP1L1 KCNA3 MAT1A FAM81B FAM133B PGM3 F3 SLC46A3 CDIN1 BET1 MAF NID2 KLHL14 NFIB ZNG1B MEX3C THAP5 CDRT4 LANCL1 HOMER2 XIRP2 APOL5 INPP5A NPY WBP1L NCALD PRKG1 YBX3 CPM ZNF354C TRIM69 MC2R ANO4 C1orf226 PCDHAC2 ANKRD1 CYB5R1 TGIF2LX EPHA7 ABHD2 SERPINE3 TET2 SFSWAP EBF2 GRIA1 ADAM21 RGS8 TEAD1 LRRTM4 XKR6 SIX1 SYNM SMPX IFFO2 LIMA1 FRMD3 RASL11B PRG4 ALX4 TFEC SRBD1 POFUT3 BPIFA1 TGM2 TLCD4-RWDD3 ZNF648 TPM1 CYB561 RUMY2 CDY1B SLC29A3 RNLS DCP1B DTNA NDUFAF5 PCED1B EPS15 TRPC4 ADRA1D CALM2 NCK2 EPHB4 CDC42EP3 UVRAG ST7 C4orf51 NRP2 ANAPC10 LONRF2 UNC5B C22orf31 ARID5B SIPA1L2 SSBP2 HIPK2 CCDC149 MYO18B SGCD TMCC3 MYCL FSD2 NBPF11 CSRP2 BCHE STOX2 CCDC112 CSMD1 RUNX1 ZNF385B ART1 RFC1 CCM2 PTGR3 ATP8B4 PIGS FBN1 ZNF106 SEMA3C TLX3 NMBR ARHGAP12 CEP44 ACAN TRMT9B CYTH1 IFIT2 BCAR3 EN2 FOXO1 PEX19 ST8SIA2 OTULINL BRCA2 PDE10A ANKRD55 CFHR3 PAPSS1 SLC2A12 CCDC175 RIPOR2 ADAMTS3 TRAF3IP2 TTLL7 LRRC52 PUS7L ANKS1B KCNS3 USP31 ERC1 NR2E3 SERTAD2 ZEB1 DLG2 PARD3B SYNE3 PDE3A EXOC6B MTTP FAM170B SEPSECS WDR5 HAVCR1 SPARC ICOS ZNG1F LRRN1 MCTP2 SP8 NSMAF TNNC2 ARHGEF6 SH2B2 CCDC178 HSD11B1 ESD FAM161A DUSP22 CCNY FOXD4L3 MSRA MAP1A ZNF608 NFKBIZ DSG1 ITGA1 PON1 SACS CYBRD1 STK39 OR9Q1 OLFML2B PCMTD1 CLK4 FRMPD1 CLPTM1L KCNMB1 ATP8A2 CAMK2B DGCR2 TMEM205 TP53I3 GSDME ACBD6 SETBP1 CPB1 RSPO2 RAD21 AGXT2 HIP1 LACTB SCO1 VGLL4 MTHFD1L CPQ STRIP2 JARID2 CD28 RBFOX1 PSG11 SLC2A10 GRAP C1orf185 LARGE1 FAHD2A ERBB4 NPAS3 KREMEN1 NOS1AP MDGA2 ZFHX4 LYG1 DHRS4 CBR4 SDHB HSD3B1 GZMB RASSF10 PTCD2 FAM193B DOCK5 CPO KCNJ6 CHD2 VLDLR COL27A1 DNAH9 FJX1 RASGRP1 FAM110B MSGN1 TMEM11 PSD3 GBF1 CTNNB1 CSNK1A1L VGLL2 CTTNBP2NL ADAM28 SMARCB1 LAMC2 BMP7 SYCP2 GRB10 NSFL1C SH3TC2 WDR70 APLNR SORCS1 ITGB1BP1 CCDC190 MEX3B PARD3 SLC8A1 TGOLN2 EPHA3 SOX6 IFNAR1 CD180 SLC16A12 TM7SF3 ART3 RBPJ PTHLH SAMD4A KATNIP HS3ST1 XYLT1 CLXN SEMA3A EMC2 ITGA6 ARSB CCNG2 TTC23 PLEKHA2 ZFP36L1 KIAA0232 CDY1 STBD1 OCA2 SYTL2 CAT SPMIP3 ITPRIP RHOQ ERICH1 EXTL3 PXDNL PCDH15 LAMA2 TRIL NPTX2 IGFBP7 NLRP14 WASF3 IYD CCND2 COL15A1 GPR139 DEFB4A PSMC3 TMEM131 CDO1 PARP1 BTBD3 GFRA1 BCAR1 FOXD4 SLC38A6 SEC16B YTHDC2 ARHGEF18 WDPCP IRF4 HSPA12A MYO5B ZFAT APAF1 SPATA6 KCNH5 GAS1 DORIP1 GHITM RINL CDK5R1 CNOT7 FTHL17 NOG THOC1 FGF6 GABRA5 RBFOX2 HIF1A C6orf118 UCK2 NCOR2 TAF1B ZBTB10 PRLHR CNTN5 VAC14 OTOGL LGALS8 ARHGAP32 LAMP5 TNR SH2D7 GBA3 ETV6 TCF7L2 CDKN3 TOM1L2 LRRC17 RTL3 SGK1 NGF NEFM PANK1 DYNLRB2 CENPC RFPL4B EPB41L2 RCN1 C3orf52 FHL2 LDAH PITX2 SYBU KCNA2 ZNF622 MTNR1B TMTC1 LAPTM4A TCAF2 ICA1 VSTM4 AKAP11 SULF1 CACNA2D1 ZNF521 RBM43 SHPRH FAM20B MARCHF3 L3MBTL3 RGMA NXPH1 ING3 CDH2 CENPU FMN1 MMP2 LIMS1 MAST2 CSRNP2 ADAMTS16 TPD52L1 BLK ST3GAL4 ZNF365 STOML3 KDM3A TM4SF4 DYRK1A MEGF10 PITPNB DAPL1 SS18 WWTR1 AKIP1 ARRDC4 NTPCR TNS3 SEPTIN7 MID1 SASH1 EGFLAM SAMD5 SELENON ANXA2 FOXN3 CDK1 HHAT PPP1R3A ACTC1 C1orf87 GTF3A SYN3 SCAPER FAM151B SMAD3 BAIAP2L1 SH3YL1 RAB29 FHIT CATSPERE ATAD2B TBX15 ROBO2 DNMBP PARP8 PLCE1 OR2S2 SELENOP GMDS DUSP4 GNS CD53 LY96 LBH ATF7 RANBP6 RUMY1 TMSB10 PAMR1 ATE1 LTBP1 KIF26B GIT2 AQR BMPER MYSM1 EFEMP1 MTCL1 MEF2A ARHGAP17 NFKB2 IRAG1 ELAC2 PHC1 VRK2 IPMK SLC35G1 SMIM20 ANKRD50 TRIM9 GHSR FAT3 CPEB3 EYA4 DEDD MCHR2 CAV3 RAI14 LRRFIP1 GNAI1 HYDIN HAO2 CASD1 SCOC PPARGC1A GALNT10 FERD3L OTOR MANSC1 COL26A1 HDHD2 SAMD4B PCDH7 STK31 TTN ABL1 CCL20 BARX2 SOX5 GALNT1 IPCEF1 BLCAP TRIO ROBO1 ARHGAP25 BTBD16 ADCY8 SEPTIN4 RDH12 LRRC30 TMEM178A BICC1 MB21D2 NEK7 KCNJ15 ILKAP LPP ANO6 ZNF595 AUTS2 OR51E2 IFIT1 PLXNA2 FBXO32 PARVA LDB2 RREB1 TP53BP2 VAX1 SUMF1 FRS2 CAPZB CR2 IL15 CMA1 CNOT4 CAP2 RAB3GAP2 SLC14A2 GPX8 ZFR INVS CGNL1 PRKD1 HTR2A SHISA9 TBX5 CRH JMJD1C WIPF3 PCLO ESM1 STT3B GASK1B ACVR1 TRIM44 EPB41L3 CENPO CD96 CPA5 PRICKLE1 ACSL3 SPOPL MPP7 NDRG1 ZP4 NADK2 LRP12 ARSA BCL6 CCNB1IP1 SLC38A9 PTCHD3 UBE2V1 RPE SLC1A3 LRGUK AP2A2 MDM4 GAREM2 SLC22A23 TLCD4 TULP4 MBP FMN2 SPATA31D1 DUSP10 GNA14 TBL1XR1 KRABD2 HMGCR OR4D9 PHOX2A BIRC6 SLC14A1 LAMB4 LPIN2 MCFD2 ACTL7B CDYL HSPB3 CD200R1L USF3 UACA PDE4B ODAD2 HLF GRAPL HOXA1 RPEL1 SESTD1 VASH2 PLAC1 TOP1 ARHGAP21 TUT7 TOM1L1 PLEKHG7 QPCT ETV1 TADA1 CCSER1 POLR3GL IL26 OXR1 GLS HEG1 WNT8B PLPP1 PCDHGC5 ADGRF3 MMD ADO KCNJ2 SNTG1 EFCAB10 LSMEM1 ULK4 PHF14 SORL1 WIPI1 PLCB1 KBTBD8 LDHD ZNF704 ZNF281 MSRB2 ADAMTS6 COX4I2 PIK3R3 CEP41 MICU2 KIRREL1 TG COLGALT2 GMPR THOC2 BANK1 XRCC5 ARHGAP18 MUSK ZNG1E PRSS55 NT5DC3 BPNT2 POLR2M SMLR1 NPTN HECTD4 CXCR4 BRINP1 BMP2 EPS8L3 MYOG TMX1 TECPR1 CRIM1 CDK6 PTGER4 ARSJ PGM1 GNG2 IQUB COBL JCAD LRATD2 KLF4 SLC24A3 GADD45A BNC2 FAM3C CAAP1 CAPZA2 DGKI RND3 GRIA2 UTY MAPRE2 CCDC80 MPRIP RIMS4 RLN1 OSBPL6 NET1 AP1B1 JPH1 SPAG17 FZD1 NOS2 KIF13B LMO3 THBD CCDC141 VPS26C RFXAP CASS4 TNIK RPL24 TBK1 TMEM200A ADAMTS20 ADGRL2 MROH9 ZDHHC17 PABPC4L PPFIBP1 CDH5 NODAL ARL4C SPATS2L LNPEP RGMB PFDN4 ALCAM GALNT7 SLC30A7 JDP2 KCNC4 DRD5 RAD23B DYNC2I1 FAM114A2 PIP4K2A OSBP TACC2 ZNF572 DCLRE1B HABP2 ATF3 PHC2 NTN1 MAP6D1 C11orf65 COL1A2 CDY2B CNKSR3 STAC3 CHRM3 TANC2 PTPRO CREB5 BFSP2 RTN4 CDCA7 NUAK2 LRRN4 NAV3 SIGLEC11 USP47 YJU2B TBC1D4 GDNF XPO7 UGP2 HS3ST4 HDAC2 MCC SPZ1 SYPL1 STARD13 TBL1X MOCS3 MAP6 SELENOT PXDN VTCN1 CDH11 DDX25 NRIP1 CWH43 MED26 HS3ST3A1 FGD6 SOHLH2 PEX2 LEUTX DDI1 GPRC5B MT1HL1 MAGI1 C1orf162 MTURN PIK3R1 ABCA4 RPL10L MYLIP RGS7 TAX1BP1 TMEFF2 ZNF366 VXN AEBP2 SLC4A3 DNER TAS2R30 FAM50B FAM177B GMCL1 ACADSB FBXW4 AMBP PKHD1 MITF STX11 LYPD6 SEL1L3 CAPN2 SMAD9 C1orf21 TLE4 MET OMG TLR10 NR2C1 DHFR COXFA4 PDK1 RASGRP3 NFYC LMNB1 EGFR ENPP1 ARL4A COG2 FRMD6 CFAP61 TSPAN5 CHRNB2 ZNRF2 EGLN3 CHRM2 KSR1 HMGB2 IPO11 CHSY1 AMOTL2 KIDINS220 SLF2 CSNK2A3 SPMIP5 ZNG1C FLT1 MAML3 SLC5A8 CSGALNACT1 CNTN3 GPR135 CNN3 CCSER2 MAB21L2 HMGA2 FBLN1 ANGPT2 TACC1 DST TANK AHCYL2 SPG21 ANKS1A NRK NFIA MTBP LRMDA SNTB1 TUSC3 ATOH1 FOXD4L6 SLCO3A1 PTPRK C1QTNF3 COA7 HPS1 SNN THUMPD2 SATB2 PTPRA ASB4 FRG2 MSX2 SPTBN1 NOTCH2 TGIF2LY FKBP1A TCEA1 HHIP ABLIM1 AMIGO2 SCHIP1 AFAP1L2 HAO1 TAL2 RCOR3 PTPN14 CREB3L2 DLC1 PSMG4 TLE1 BABAM2 UCHL1 KICS2 INKA2 DHX32 CDC27 CACNA1E TRPS1 PRR5L RPRD1B PLCD4 BARHL2 SGPP2 CCR6 IL17B PLAGL1 EBNA1BP2 FGFR2 PALMD MCU NBPF12 SYT6 STRA8 GUCY1A2 ACTN4 NBPF6 CCDC146 ZNRF3 MGAT1 SORBS2 MAP1LC3C PKIA MAP2K1 NOL4L SP3 PHLDA1 PRSS23 EAPP PHRF1 CD247 TASP1 FGGY LOXL4 ARB2A RAP1GAP TNFRSF21 MACF1 PRDM2 UNC5D MRPL13 SLC36A2 XCL1 SEC14L1 EVA1A OLFML3 SDK1 MCPH1 SMOC1 GRAMD1B CEP57L1 DIPK2A CCDC97 SSTR4 LPAR1 RALGAPA2 SPP2 FAM184B SLC38A4 SLC13A3 RELL1 LHFPL6 JAK1 SPATA13 CYRIB FNDC7 N4BP2L2 DSEL IQGAP1 LUZP2 CBY2 NEB GSG1 TRMT10B AKAP6 OTOA REEP1 CHCHD6 NCOA7 ITGB6 TGFB2 PGA5 WDFY2 TMEM65 FSTL1 TNP1 CTBP2 MKKS ADGRV1 HMGCS2 MYH11 F13A1 COL25A1 PPP1R3C INPP4B NPL CNTNAP2 SLC41A2 FGF1 RAD51B MYOT OR56B4 CERS3 SKP2 TCF12 WNK1 PSAT1 CTSO LRFN5 SLC16A9 DRD2 SLC44A3 EYA1 ZNF609 ASZ1 ZNF557 CLEC6A VMP1 MYH2 NT5C2 OTP EXTL2 TMEM119 WWOX OSBPL8 CWC27 AFF3 SV2B BCAT1 STAP2 C1QTNF2 SUCLG2 ARSK PLPPR4 KTN1 KCNA5 KLHL29 OPALIN MAP3K7CL MYOM1 PPP1R12B PALM2AKAP2 LMO7 SIRT4 RYR3 ZZZ3 PLEKHA6 PLK1 IRS1 RGS4 ADGRF1 LMNTD1 LRIG3 SEPTIN11 ABLIM3 RICTOR RFX8 SMNDC1 NAV2 GREM2 POM121L12 TTI1 C11orf87 OR51T1 LIMK2 VGLL3 TBC1D1 DEFB4B SLC24A2 RCSD1 POPDC3 CHD6 CARTPT PLEKHG3 MYPN FILIP1L RHOBTB1 GALM DAPK1 RASL11A CALD1 ARHGEF26 SCN9A KIF4B BMERB1 ST6GALNAC5 ADAMTS8 GJA10 FZD4 SLC22A6 TMEM61 OGDH ARFGAP2 OVCH1 XKR9 DDAH1 KIAA1217 CNOT6L BMAL2 VTI1B DCLK1 CNIH3 FOXD4L5 PTGR1 OR4Q3 KRAS ANKRD60 C10orf90 NBPF3 HMHB1 HSPH1 NPVF INSIG1 MNS1 ETS1 SFRP1 GHRH TNRC6B PYROXD2 ZSWIM6 SNRPC BTF3 NMT2 CEP68 NDN EBF1 SLC15A5 ZNF148 ABCC1 NEO1 PRKAB1 TRMT5 SIRPB2 C1orf198 ERCC6L2 PTBP2 COMMD9 LCORL SLC46A2 ANKRD30A FOXP1 POC1B-GALNT4 SMIM31 ZFPM2 WDR41 PAIP2B EFHC1 SDC2 PKD2L2 ZBTB40 PPM1H CDK14 ANKRD13A PPP1CB NKX2-3 BOD1 NTRK3 PALLD CYP3A7-CYP3A51P RUMY4 CCKAR PRL INSYN2A PBX1 PAPPA ATF7IP ARRDC3 STXBP6 LMOD2 FAM178B PGRMC2 SUSD6 TCEANC2 FGF2 SETD7 ZHX2 ZMYND12 NUAK1 HS3ST2 MEP1B ZNF280B GPR88 PTPRD CECR2 GABRR2 SETD2 DEFB112 LRATD1 CELF2 RAB33B MAPRE1 RPL22L1 PLXNA1 KIF16B CD200 SHROOM4 MYL1 NRCAM GATB SHTN1 CBLB MAP2 NCKAP5 SLX4IP CDC7 LRRC3B ZNF184 GJD2 VAV3 SSPN EDEM3 KDM5D ID3

Column: 41467_2020_14684_MOESM7_ESM.xlsx-CASZ1_ChIPseq_in_SMS-CTR_MEKi-Gene_Name
Caption: mechanisms by which CASZ1 regulates gene transcription to influence cell-fate we performed ChIP-seq. Remarkably, 5**4**  Supplementary Data 4
Genes (1893): TLCD4 IMMP2L TNC LRFN5 CIMIP1 MDGA2 POMZP3 E2F8 NMNAT3 PRAG1 CAPZB STXBP6 SPOPL ADAMTS6 SPG21 CD53 NSFL1C SOX9 SKP2 TSPAN3 NEO1 LPP CD200R1L TRIM43B NUFIP1 RAD21 ARHGAP18 RHOQ KCNJ15 TCAF2 PDZK1 SMARCB1 RNF103-CHMP3 SEC24B ZNF609 DUSP6 TTI1 ENAH PPARGC1B FAM180A CHSY1 LCLAT1 ZNF572 TNRC6B GJD4 NET1 CPLANE2 SESTD1 KCNH5 ELMO1 NT5C2 MYBPC1 LMOD2 TM7SF3 PRG4 ADGRL2 TLR10 BMP7 GFRA1 LDLRAD3 TSEN15 SMIM31 CAVIN2 PBX1 HHIP LRRIQ3 NBPF1 AGR2 LRRC30 FERD3L HMGCS2 ETV1 TGFBR2 DHRS4 PEX19 SNTG1 WWTR1 FOXD4 APLNR ALX4 TMEM11 SH3TC2 RFK HSD11B1 CDK17 KIF16B TXNDC8 MAPRE1 PKD2L2 MITF TIPARP GAP43 ZNF648 RBM18 ENDOD1 CCDC146 TAS2R46 NUPR2 DIPK2A ULK4 CBY2 FAM13C PIAS1 ZNF354C CNKSR3 GPRIN3 BIRC6 SMOC1 VAV3 ADAM19 TCF12 WNT8B FNDC5 MSX2 FZD4 CCN2 MSRA RCOR3 PLCB1 RRAS2 PLBD1 NARS2 GPRC5B GNS PCMTD1 KLF12 HUS1B NRCAM SETD2 RPE RGS4 ZNF595 UBE2V1 EFCAB10 TBC1D19 TBK1 ITPR2 ACTL7B CTSO DDR2 HACE1 LPIN2 RAVER2 RAP1GAP VWA3B ZBTB18 FOXD4L5 FSD2 PTHLH GLCCI1 RBM20 EGF ADAMTS3 RIN2 TMEM17 EPHB4 TAGLN3 WDR5 SRBD1 SEC16B KREMEN1 MYL4 TRAF3IP2 RHOBTB1 LIMK2 ESM1 TNFSF18 FAM114A2 FRG2 RASSF3 ATXN7L1 CHRNA1 ADGRF1 CYTH1 XCL1 LRATD2 TRIM69 SELENON TMX1 RUSC2 MTUS1 NEUROG1 CBR4 MYO10 PPIAL4D MUSK EPHA3 PLEKHG3 SNRPC FAM107B SPARC PLEKHG7 ESD NFASC PAIP2B PROM1 F3 RIPOR2 CWH43 STRA8 AKAP11 EEF1AKMT1 CNOT6L LRGUK SLC22A6 SGCG CSDE1 DYNLRB2 ETNPPL CCKAR SGCD BCL6 ATE1 ADAMTS17 NTPCR COL26A1 RAB29 SLC41A2 GZMB NT5DC3 TP53BP1 ABHD10 S100A11 DEPTOR SH3GLB1 TOM1L1 SPTB GNG2 RORA HLF PDGFC TGOLN2 ZAR1L BTBD3 PLPPR4 ITPRIP SH3RF2 PDLIM3 ZNG1A CAP2 HS3ST4 AGBL3 C11orf65 NBPF10 SLC35A3 GRIN3A NOL4L RERGL TDRD1 AEBP2 TMCC3 ID3 PTCD2 TNNT2 TRIM9 HPS1 PLK1 JCAD CPO ELAC2 ASIP PPARGC1A SIX2 FZD1 C1orf198 PCSK2 TBX15 RUVBL1 ARID5B SOX6 CCSER2 NPAS3 SYCP2 LCORL SLC14A1 XKR6 ABLIM1 KRABD2 RCSD1 BLK SP3 C10orf67 BACH2 LYN DUSP4 STRIP2 CAAP1 GALNT10 ADAMTS9 SLC5A8 KCNS3 SLC38A1 LYPLAL1 ZFP36L1 SERINC5 PRRC1 NR5A2 EPB41L3 FOXC1 MCTP1 GALNT1 ZBTB20 ST8SIA2 NPL AFF3 TEKT3 DEDD STC1 EDEM3 NBPF6 TRIL NFKB2 ANKS1B ADAM28 SLC1A3 NCOR2 COG2 SHISA9 SPX LRIG1 SEMA5B LRRFIP1 COX4I2 CAMK2B KIF4B FRS2 TECPR1 LPAR1 NPVF PKIA TMC3 DCLK2 YTHDC2 GRIA1 HECTD4 ZHX2 CRISP1 DNMBP BET1 PXDN LRTM1 ZNF385B CCDC97 KCNA3 PITX2 LY96 PCED1B UTY TCF7L2 TPD52L1 TRIM43 TNNC2 PPP1R12B CENPC CCDC192 FREM2 WNK1 PDE3A MOXD1 VAX1 SHROOM4 NENF AP2A2 RSPO2 TOP1 FRG2B SAMD4A LRRC52 KRR1 GALNT15 MAP6D1 LGALS8 NRP2 MTSS1 PLXNA1 SLC8A1 CAV3 MAN1C1 PTPRD ABTB3 MYNN C2CD3 DAGLA JMJD1C FGL2 COXFA4 ARHGAP24 ECRG4 GRIA4 TRIM44 TUBE1 HDAC2 RALGAPA2 GLS SMAD3 GATB MYF6 CAND1 IL17B FAM110B BNIP3L DDAH1 SIPA1L2 DENND2B LDAH CRH KCNA5 AMOTL2 EHBP1 GMCL1 LGI2 CWC22 ATP8A2 KIAA1549 PSD3 SS18 OSBPL8 CCNY SPMIP5 COA7 CDC7 DYRK1A PDE4D SMIM43 OPCML GABRA2 GPR139 ANO5 GDAP2 CD96 ZNF280B MYOG HS3ST2 UXS1 MSRB2 TNFRSF21 CDRT4 UCHL1 UTRN HEG1 SATB2 CGGBP1 TBL1X CDCA7L TSHZ3 MACROD2 SLC44A1 NID2 MCPH1 MYL1 MCFD2 ZFPM2 ZNF365 GRAP TBCE RLN1 HMGB2 CLPTM1L CD2 LTBP1 OPN4 TGIF2LX FGD6 VAMP3 PARD3B TRIO BHMT ZFR FAM133B DOCK10 DCLK1 TET2 XPO7 DRD5 AGPS GRHL2 ATF3 CLDN23 FAT1 EIF2D ANAPC10 FER1L6 VPS26C EYA4 GUCY1A2 FADD PRKCE RASL11B HAO1 RAB33B USP47 TRPA1 MAMDC2 CALD1 MYOM1 SELENOT NKX2-3 OR51T1 OSBPL6 SRGAP2 ARSJ TAX1BP1 ELF1 DCN TMTC2 MAST2 BMP2 ATP5MC2 ZNF622 TTLL11 KCNC4 BCHE LRRC1 MAPKAP1 SLCO3A1 HMHB1 LOXL4 MACIR EPHA7 CTNNB1 HYDIN MRPL13 ZNG1E GPR88 NCAM1 PCDH7 NFIB NEB RALA PTBP2 LMNB1 NBPF12 LAMP5 BMERB1 C22orf31 TLCD4-RWDD3 NR2C1 C9orf85 ZEB1 MAB21L2 TTC23 CDC27 NDUFAF5 COQ2 CLCN5 CNIH3 PRSS23 MME YWHAQ VWA3A SYNE1 STAP2 C1orf105 DCBLD2 NCK2 COL27A1 RPEL1 PCSK1 AKIP1 PNLIPRP3 BRINP1 EBF1 MPP7 SIGLEC11 LMO3 PPP1R3C STOX2 CDY1 STK31 DNAH5 LANCL1 MTHFD1L ALCAM MCTP2 GMPR TFEC CDH2 GCK SFRP1 FAM184B PGPEP1L AFAP1L2 LEUTX SPHKAP ART3 TRMT10B PHLDB2 CYP3A7-CYP3A51P CCNG1 NOTCH2 ECHDC3 PLCD4 ARFGAP2 DESI2 SEMA3A SIPA1L1 NPTN SIRT4 QTMAN FAM151B OCA2 CWF19L2 PSMC3 TMEM244 TANGO6 PAG1 OLFML3 NSMAF PDE1A CDC50B UNC5D ZFAT RASSF10 ARHGAP42 LBR GADD45A SLC2A12 RTL3 RBMS3 GDNF WDFY2 BAG2 TDRP CITED1 MGAT1 CMA1 SGPP2 CCDC149 SMIM20 RGMB GLRB BANK1 FAM193B SH2B2 COL8A1 SBSPON POSTN NBPF20 ARHGAP17 CD28 TRIM2 PTGER2 BABAM2 STT3B HDHD2 ANO2 ASAP1 TEAD1 PTPN14 PCTP DAAM1 FGF7 SLC4A7 AFAP1L1 MAP6 ZNG1B SPATS1 HSPH1 FAM170B SSPN CHGB OR4D9 POLR2M OLFM4 ALPK3 RFPL4B LMO7 FOXP2 MLIP VGLL2 OR56B4 GPAM LNPK LAPTM4A DTWD1 SNRPN CYP19A1 FSHR INPP1 MEGF10 RICTOR SLC4A3 MTBP CLINT1 FYN CCDC80 EFEMP1 ZNF557 ZDHHC2 EYA1 CSNK2A3 TMEM260 CDY2A FGGY CSGALNACT1 INSIG1 MYH2 CFAP61 GADL1 CARTPT ERCC2 GRIA2 IRF4 CREB5 CENPU THSD4 ODAD2 ZBTB40 RAB3GAP2 PXDNL AXIN2 ARSB OGDH TRPC4 ST6GALNAC3 JARID2 RPUSD4 RTN4 KCNJ6 AKAP13 CD247 XIRP2 PARVA NPY GSDME SYN3 VTCN1 WASF3 HIPK2 SNN IPCEF1 ZNF704 CDA AKNAD1 RAMP1 MCU MYOT GALK2 PHRF1 ANO6 BPIFA1 THOC1 PBX3 PHC1 CDCA7 CAPZA3 RCN1 PPP1CB ZNF608 TASP1 COL1A2 ATF7IP LSM11 GALNT7 ABCC1 SOX5 PUS7L TM4SF20 PPP1R3A HIVEP3 MC2R RAD23B ITGB1BP1 CGNL1 SNTB1 SLC16A12 CCT8L2 MTNR1B CPA5 FGF1 SESN3 TMEM74 ST3GAL4 PRKG1 SYT1 NFYC SPRED2 TADA1 ZFP64 CCR6 LRRC17 FAM178B INVS PHLDA1 NODAL NUAK1 BTF3 PRUNE2 SMARCA2 CABCOCO1 ARL4A CDK14 NPTX2 MMD ASZ1 GHR ITIH5 PKDCC CYTIP ADAMTS8 SACS CASD1 ARHGEF6 ANKRD50 THAP5 ZNRF3 CASS4 CYBRD1 TMEM170B NMBR USP31 KTN1 TMEFF2 RBM43 ZNF326 DOCK5 ZNF706 PLAC8 KLF5 SORBS2 MRPS28 TRIB2 CDK6 KIAA0232 KSR1 LDHD CD200 DAPK1 TYW5 SYNM PGA5 RGS21 LYPD6 FAM174B OR4Q3 LRIG3 COLGALT2 EAPP MPZL1 CLDN12 SHTN1 ST6GALNAC5 ENPP1 MAP10 TRIM45 CR2 CERS3 DHX32 MYOF IL26 N4BP2L2 KCNB1 RAP2B PON1 BMP4 SEL1L3 MYZAP CENPF ENOX1 SYPL1 MYO5B ATP9B ABRA SLC22A23 RAD51B CAPN2 GIT2 MAT1A FOXD4L4 SERPINE3 KRAS KCNMA1 PCDHGC5 CREG2 RREB1 STARD13 C1orf116 ESRRG SULF1 DHFR ADAMTS16 SASH1 ADAM12 PTCHD3 L3MBTL3 NR2E3 NAV1 RBM24 RANBP6 ERCC6L2 BTBD10 ADAMTS20 SOHLH2 AP1B1 FMN2 TSC1 RNF24 HERC6 B3GNT2 RPRM STUM NNMT SLC14A2 STK33 PLAC1 NMT2 PEX2 CHRM2 CCDC141 SMLR1 C1orf185 EGFLAM THBS1 CSNK1A1L GNAS ADGRV1 SCHIP1 RYR3 ADGRL4 COLEC12 NXPH1 PCDH15 EPC2 ATP8B4 CEP57L1 CENPO TP53I3 KDELR2 CDK5R1 LDB2 B3GALT2 OMG DLD SDHB POC1B-GALNT4 TIMP3 PDE4DIP ATP1B1 RSU1 SMAD9 STX11 VXN RHEBL1 PSG11 NR2F2 WBP1L DARS1 HSPA12A GPR135 RFX8 ADCY8 CEP63 CHRNB2 TCF21 LIMA1 POC5 TMC6 MAF CTNND1 CPB1 COL19A1 RBFOX2 SPATA31D1 COL25A1 PRSS55 RUMY4 FGF2 PSAT1 COMMD1 NEURL1 IYD CLEC14A HABP2 SPTBN1 KLHL14 SORL1 ETV6 SSTR4 EXTL2 ADAM21 RIMS4 ITPR1 PARD3 AUTS2 STIM2 NAV3 BNC2 OTOGL TBL1XR1 ITGA6 PLAGL1 SPP2 STMND1 GBF1 ERICH1 PABPC4L ANXA2 XRCC5 GOLGA8K IFIT1 SH3YL1 CSNK1G3 RND3 CATSPERE ZZZ3 NPS SCML4 CEP162 TBC1D4 NBAS TMEM205 CWC27 GREM2 ADO GRM1 CD180 SYNE3 IGFBP5 EMP1 MED26 WIPF3 UNC5B ACAN PCLO PTPRO FSTL1 ADGRA3 COL24A1 ADAM23 MAP1A SLC30A8 RINL CAT CCDC81 PDZRN3 MYRFL CCL20 TAL2 AKAIN1 DORIP1 ZNRF2 ZNF716 HDAC9 C8B NFKBIZ CCNB1IP1 IRAG1 NTF3 THOC2 PANK1 GALM CTBP2 MCHR2 NOS2 AHCYL2 KLF2 ITGA9 IFT43 ATP2A2 GRB10 EPS8L3 CREB3L2 PPM1L C11orf91 RPS6KA2 SMPX SBNO2 HAS2 C1orf21 SLX4IP CDY1B DYNC2I1 CIMIP6 RNLS ARPP21 ARHGAP12 LAMB4 NCKAP5 BOD1 CPEB3 MTRF1 THBD PGBD5 PRELID3A ZDHHC17 MAN2A1 SLC29A3 PTGR3 NR3C1 MTUS2 NLRP14 RBFOX1 RELL1 FILIP1 ITGA1 CCDC34 IRS1 DEFB112 MEP1B PACSIN2 MMADHC IPO8 GAS1 CDIN1 SV2B HIF1AN PLPP2 LRRN1 LARGE1 DLC1 ERC1 DUSP26 RFXAP FOXA1 SETD7 CHD7 MGMT LIMS1 EFHC1 PLXNA2 HTR2A NEK7 CPQ SDC2 ANKS1A TUT7 MEF2C LNPEP SEC14L1 STOML3 NBPF8 EGFR EPB41L2 HS3ST1 ANKRD1 C1orf52 FAM161A CSRNP2 SH2D7 ITSN2 CEMIP2 ABHD2 ATF1 CDYL EMILIN3 RUNX2 TNP1 ICE2 SLC44A3 GALNT14 ABCA4 MANSC1 BCAR3 NTRK3 HS6ST2 PKHD1 ASAP2 MYO18B TANC2 PLEKHA6 OVCH1 ARHGAP25 TMSB10 SYCP3 COL11A1 DCTD PIGS NUAK2 GMDS IL15 CALU IFNAR1 HSD17B12 TANC1 ABLIM3 CCM2 HCN1 RUMY1 BMPER TMEM200A BEST3 CYB561 NTN1 ZNF184 WDR45B EXTL3 MAP2K1 BFSP2 NGF SRGAP2B LYG1 TRAM2 PPM1H ARMC3 SGK1 LAMC2 ACTN2 ITGA2 FLT1 ARRDC3 OR51E2 MSRB3 SHPRH EBF2 ENTPD4 FOXD4L1 SIX1 DGCR2 CNTNAP2 GHSR XPNPEP1 ACVR1 PIP4K2A LYRM1 ACSL3 DMAC1 LACTB DOK5 TMEM163 DEFB4A EXT1 TNFRSF19 ABL2 CEP44 C10orf90 TAS2R14 CLASP2 SOBP SLC38A4 RASGRP1 STK39 NOS1AP CA1 MAP2 ARB2A TGFB2 MOGAT1 SUMF1 PRKAB1 SPRY1 PDE10A BICC1 ZNF32 TSPAN5 OR6M1 ANKRD30A HOXA3 FBN1 MTCL1 PLPP1 ARRDC4 PIK3R1 REEP1 PARP1 IFIT2 SEMA3E ZNF668 PPFIBP1 SPATA6 SKOR1 C1orf162 LUZP2 RNF122 PHF21A FAM177B FOXO3 PRR5L KCTD12 XRRA1 FHL2 SRGAP1 MB21D2 TM4SF4 SNRPB2 LRRN4 NXPH2 GPD2 SLC25A26 PGRMC2 ATF7 RYBP TRPS1 ACADSB FAM9C GABRA5 PALM2AKAP2 DSG1 RAB18 PALMD PRL CSMD1 PARP11 NHLRC3 WDPCP PALLD MACF1 OTULINL KCNMB1 CCNG2 PCSK5 KIAA1217 CDK13 SPAG17 NBPF3 RAI14 TG BLCAP ZNF148 PTPRK KCNA2 TAS2R30 GSG1 DAPL1 SYT16 ANTXR2 ANKRD30BL AAR2 NAV2 DACT1 CD226 GBA3 ROBO2 SAMD3 DDI1 RUMY2 NBPF14 SAMD5 ERMAP FAM50B TBC1D1 NADK2 ZNF366 MAML3 KRTAP19-8 ARHGEF18 ARHGEF3 TUSC3 MEX3B ANXA3 SLC46A3 DEFB4B MID1 SLC30A7 ACVR2A TBC1D23 CNTN5 PTGR1 CLK4 FAM170A VAC14 TMEM131 CHD6 AXDND1 VASH2 PGM1 SLC36A2 STAC PTPRF MMP2 KIDINS220 FJX1 CHST15 EN2 NTN4 SIRPB2 NRN1 INKA2 MTERF1 MET TMEM65 NEFM WDR70 INPP5A IER5 CDY2B C1orf226 DTNBP1 TLE4 FMN1 TPM1 CDH5 PTGER4 CDH11 FNDC7 GPX8 MYLK2 RNF148 SAMD4B CRIM1 HMGA2 RPL10L OTOR SLC46A2 EBNA1BP2 FIGN VGLL3 NPNT ANKRD55 ANKRD60 RBPJ USF3 SLF2 SLC24A2 ICOS DDX25 PRICKLE1 MAP3K1 OPALIN TNIK TAFA4 RYR2 LSMEM1 COL15A1 IFT52 IRF2BP2 HSD3B1 ZNF521 CSRP2 HOXA1 ZSWIM6 EVA1A AGTPBP1 RGS8 BARHL2 ADAMTS2 SEPSECS PGBD2 SVIL LMNTD1 TMEM178A FTHL17 LAMA2 ARL4C LRRTM4 MBP TCIM SPZ1 GORAB UACA SUCLG2 BRCA2 SCOC GJD2 JPH1 REV1 FOXN3 GJA5 ADRA1D SLC35G1 LRRD1 ECT2 JDP2 CYB5R1 CDC42EP3 MYCL RPRD1B GHITM TAF1B CCDC190 MYLK4 CCND2 PAMR1 KIF13B NDN PLEKHA2 LRP12 PRLHR NR3C2 SNX29 PHF14 TMEM119 DNAH9 MOCS3 GRAPL MAGI1 FERMT2 KANSL1L SYBU UVRAG PRKD1 CCDC91 SSBP2 SPMIP3 MSC AMOTL1 MYH3 SPTAN1 BICRAL CALM2 SYTL2 BPNT2 UPP1 SCCPDH CLXN CRTAM MPRIP ZNF106 NRK CACNA2D1 MED30 SMYD2 TMEM61 CXCR4 DPYSL5 CEP112 PIK3R3 SLC13A3 COL9A1 FILIP1L ARHGAP21 FOXD4L6 LBH PDE4B FOXP1 FBXO30 SPATS2L DRD2 KCNJ2 ARSK TMEM131L C2CD5 CCSER1 C11orf87 ZBTB10 APOLD1 VTI1B CCDC112 FTCDNL1 PGM3 NTM PLCB4 MAT2A FAM3C SFSWAP SLC15A5 MDM4 CD36 LAMB1 MROH9 ARHGAP32 STBD1 SCAPER SEMA3C DCLRE1B PSMG4 SYT6 SCARB1 PIRT UGP2 MTPN LYSMD4 QPCT STAC3 GABRR2 CLEC6A IGFBP3 MICAL2 OTP RAB22A TOM1L2 ZMYND12 CNOT4 CNOT7 RFC1 FHIT ARHGEF26 SH2D4A AMBP SDK1 SCO1 TP53BP2 IGFBP7 MT1HL1 FRMPD1 ANKRD13A INSM1 BCAT1 OXR1 POPDC2 OSBP MYH8 LRMDA CYRIB TGIF2LY BASP1 ATP1A1 SLC2A10 ADGRF3 POPDC3 EML4 SHISA2 LHFPL2 PCDHB14 RPL22L1 EPS15 SERP2 ANGPT2 FRMD6 TNS3 OTOA MED21 ASB4 VSTM4 HAVCR1 NPR3 PAPPA ARHGEF28 CAPZA2 PREP TMEM100 GPR156 RDH12 FLI1 FRMD3 GASK1B HOMER2 HIF1A MSGN1 HS3ST3A1 RPS6KC1 ANKFN1 MKKS RGMA CNN3 TNFAIP8 CDK1 POFUT3 OR2S2 EDN3 FBXW4 ABL1 CDKN3 PHOX2A NRIP1 PTGFRN CA8 MSS51 MRPS30 KBTBD8 NRF1 PCDHAC2 C6orf118 MAP3K7CL CDO1 SELENOP TRIM32 DSEL ZNF281 HSPB3 ENPEP IPMK TANK PLCE1 TNR EGLN3 PTPRA YBX3 DUSP10 PITPNB CFAP20DC PDK1 TGM2 RXFP2 NR1I2 DST HIVEP2 ZFHX4 GHRH COMMD9 ILKAP TCEA1 DEK CNTN3 FBXO32 RUNX1 ZBTB14 LRATD1 F13A1 CDKAL1 RGS7 APOL5 XKR9 ZP4 CHRM3 RBMS1 ETS1 POLR3GL MNS1 CPM ZNF277 CREG1 KANK1 ACTN4 NDRG1 VLDLR C1QTNF2 SCN9A TACC2 FAM81B TULP4 IQUB WDR41 DGKI KNOP1 CCDC175 MTTP CEP41 PFDN4 CHCHD6 KLF4 GNA14 MEF2A INSYN2A APAF1 MAP1LC3C PARP8 ERBB4 ADAMTSL1 TTN KATNIP MICU2 ZNF536 GTF3A LHFPL6 PCDH8 LONRF2 CECR2 MYLIP ICA1 GNAI1 FAT3 HHAT YJU2B KDM3A FRMD4A OLFML2B LRCH1 SERTAD2 BTBD19 HMGCR NCALD C4orf51 SUSD6 FAHD2A SPATA13 SNRNP48 KDM5D CPA1 MTURN GAREM2 MAPRE2 ATP6V1G3 ART1 DNER ANK2 ZNG1F CTTNBP2NL FBP1 PTCHD1 MYH11 AICDA PRDM2 GGA2 GBE1 MYSM1 PDE5A HIP1 KIRREL1 SLC24A3 CTNND2 AMIGO2 NBPF11 PAPSS1 TACC1 RPA3 DUSP22 AVEN SETBP1 TLE1 PHC2 C1QTNF3 KIF26B THUMPD2 FGD4 ATOH1 FGFR2 SCG2 HAO2 CTAGE15 FOXO1 FOXD4L3 IQGAP1 KICS2 BBS9 RPL24 CRIPT VRK2 MEX3C SLC38A6 DTNA SMNDC1 C3orf52 SEPTIN4 DLG2 NAALADL2 OR9Q1 SMIM23 CFHR3 ROBO1 BAIAP2L1 MCC IFFO2 NCOA7 GJA10 WWOX TRMT5 HADHB MAP3K9 MYPN C1orf87 UBE2R2 TLX3 AKR1B1 XYLT1 POM121L12 COL14A1 ERG28 CEP68 CSTF2T SLC16A9 GLI3 TTLL7 LAMB3 BMAL2 COLGALT1 ANO4 TRMT9B INPP4B ACTC1 CSMD3 JAK1 FHOD3 WIPI1 COBL BARX2 AGXT2 GALNT17 ARSA NFIA BCAR1 LRRC3B BTBD16 ING3 FAM20B SORCS1 RFLNA RASGRP3 SLC38A9 CERKL CD34 SCAI CACNA1E CCDC178 CELF2 AKAP6 LHX2 TSPAN12 TBX5 AQR EDIL3 FBLN1 NOG SAMD9 EMC2 KNL1 EXOC6B KLHL29 RASL11A MAK ATAD2B SP8 GRAMD1B FAM185A CBLB DCP1B TMTC1 CD44 VGLL4 ZC2HC1A CEP350 MYOZ2 FGF6 DOCK8

Column: 41467_2020_14684_MOESM14_ESM.xlsx-98_CASZ1_regulated_muscle_genes-Gene_symbol
Caption: muscle differentiation genes have an average of three CASZ1b-binding sites per gene (Supplementary Data **11**)  Supplementary Data 11
Genes (98): TNNT1 SSPN KISS1 CDK18 EFHD1 KIF5C OLFML2A KLHDC10 FBXL22 ISYNA1 HDAC11 TNNI1 COL16A1 TFRC ADAMTS14 FNDC5 PBXIP1 SRL GADD45G PLEKHG5 MYBPH SLC7A7 HRC TSPAN7 TNNT3 MYOM3 HIP1 ARL4C FABP3 REEP1 MEF2A UNC45B FOLR1 RASSF4 ASAP3 GPRC5C TSPAN33 RUNX1 CDKN1C CD82 F13A1 CHRNA1 PPFIA4 TMEM132A TNNT2 VKORC1 GYS1 GMPR LDB3 CDKN1A LRP4 MYH7 CELF1 GPC2 KLHL40 TNNC2 MYL11 PADI2 BCAM MYOD1 MYL4 ANXA11 CRABP2 IGFBP5 SMPX TMCC3 COBL VDR RASSF2 AGPAT5 SEMA6B CADM4 MAL ANKS1B DBNDD1 FAM171A2 AFAP1L1 EEF1A2 FBXO32 NPAS1 PRND AQP1 NECAB3 CKM PDLIM3 CASQ2 HSPB8 VASH2 HES1 HS2ST1 ATP1A1 VSTM4 MYL6B HSPB3 BCL6 CCND3 APOBEC2 LAD1

Column: 41467_2020_14684_MOESM14_ESM.xlsx-Directly_regulated_muscle_genes-Unnamed_0; 41467_2020_14684_MOESM14_ESM.xlsx-Directly_regulated_muscle_genes-Unnamed_12
Caption: muscle differentiation genes have an average of three CASZ1b-binding sites per gene (Supplementary Data **11**)  Supplementary Data 11
Genes (43): APOBEC2 RASSF2 TSPAN7 ATP1A1 KIF5C REEP1 HSPB3 PPFIA4 BCL6 PDLIM3 KLHDC10 VSTM4 SSPN OLFML2A FBXO32 TNNT1 MEF2A GMPR CCND3 SLC7A7 RUNX1 HSPB8 KISS1 ARL4C IGFBP5 CHRNA1 COBL LDB3 F13A1 CDK18 PADI2 CD82 ADAMTS14 RASSF4 TNNT2 TNNC2 ANXA11 TMCC3 MYOD1 MYBPH MYL4 HIP1 VASH2

Column: 41467_2020_14684_MOESM15_ESM.xlsx-SEs_in_Ctrl_cells-OVERLAP_GENES
Caption: control and 726 SEs in CASZ1b restored SMS-CTR cells (Fig. 6a and Supplementary Data **12**)  Supplementary Data 12
Genes (228): SIX1 THADA TNRC18 ASTN2 SPAG17 TMEM170B PAG1 LAMA2 HECW2 PTGER2 IRS1 RGS1 LAMC1 VASH2 ADAM19 MACF1 ZNF831 PAPPA SIX2 SRBD1 SERPINE1 SMURF2 GSG1 DLC1 FRMD6 AK5 PNMA8A ZC3H4 ARFGEF3 ITGA3 EFNA5 DYRK2 PLB1 C8orf34 RAD51B CDK6 CGNL1 GBF1 TXN2 FGGY DNM3 SYNJ2 TRIO MICU2 MYOD1 MSI2 NTM CDON AHDC1 MSGN1 BCAR3 COA1 DAD1 ADGRG6 RUNX2 ENOX1 UTRN JUNB GNG2 TEAD1 KAZALD1 CXXC5 CXCL8 PXN ID3 RBFOX1 ANO2 SLC8A1 TSPAN9 FAM174B ZEB2 MEF2D LIMS1 ZNF366 STXBP4 SIPA1L1 EDN3 ITGA11 ZMIZ1 LAMB1 NAV2 MTURN LDLR PURB CDK5RAP3 SLC26A4 SORCS2 BCL2L1 MAN1C1 MAMDC2 BAHCC1 ARHGAP18 GLRX ENTPD6 EMP1 UBTD1 CHSY1 CPA5 FNDC3B ASAP2 GAS1 SOCS3 SPTBN1 HIVEP3 EYA4 EGFR AFF3 SSH1 IGLL5 CDC42EP3 SPATS2L TOM1L2 NUAK1 NPAS3 BMF CFL2 TNS3 CDH13 S100A2 INPP4B BTD CCND3 DUSP6 TSHZ3 KIRREL1 KCNN3 RBFOX2 SHROOM3 GSN EBF3 TCF7L1 DAAM1 IFFO2 ERRFI1 CAMTA1 UGCG ZNF608 SLC38A6 PRKCH SHISA2 FOXP1 ZMYND8 TRIM62 PTPA SLC38A2 SACS DENND2B AFAP1 SPRY4 HIVEP2 SPARC DUSP4 PGPEP1 FLNC COL19A1 SGIP1 JPH2 CUBN PHC2 SNTB1 NOTCH2 MAP2K1 CALD1 SMOC1 PRKD1 ARHGEF2 IGF1R ZBED11 RGS3 PDE4D FMN1 MGLL TANC1 ATP8A2 PBX1 SMAD3 PLEKHA6 LRRC8D CRIM1 HHAT MYOF SLF2 ZNF217 LOXL1 HEY1 KCNJ15 CTNNBIP1 BDH1 PDCD1LG2 FZD2 CREB5 PHLDA1 CPVL RIN2 TCF7L2 CTNND1 NXPH1 MAML2 FBXL13 NUAK2 PHLDB2 LSP1 WWTR1 UQCC1 IGF2BP3 EPS8 MAGEF1 CELF2 PLXNA2 CAV1 AKAP13 BMERB1 MRPS28 PPM1H NCOR2 ADAM12 GORAB IQGAP1 NPY WDFY2 MYH9 PCDH7 B4GALNT3 AKAP6 COL1A2 IRF2BPL IER5 FZD4
